Paper: PMC8551081 (part 2 of 2)
Gene lists read by software from the paper's tables and supplementary files (Rummagene). Names were converted to human gene symbols, whatever the organism studied; row order is not kept.

Column: mmc7.xlsx-Sheet6-Unnamed_1
Caption: MetaCore pathways may provide a list of potential SCZ-associated pathways in the SCZ Network (**Table S6**)  Table S6. Functional enrichment analyses on the SCZ Network, related to Figures 3 and S3(S6-1) MetaCore pathways enriched with genes in the SCZ network.(S6-2) Literature information of top enriched MetaCore pathways in the SCZ network.(S6-3) KEGG pathways enriched with genes in the SCZ network.(S6-4) Literature information of top enriched KEGG pathways in the SCZ network.(S6-5) Immune genes.(S6-6) Synaptic transmission genes.(S6-7) Overrepresentation of immune genes in SCZ Network.(S6-8) Overrepresentation of synaptic transmission genes in SCZ Network
Genes (1057): MAGI2, ITPR3, RAPGEF4, VAMP1, NTF4, SH3GL2, LAMP5, PCDH17, P2RX5, RAB40A, SLC17A7, LZTS1, CNIH2, CTTN, SERPINE2, NTF3, OR11H7, PENK, ASIC2, NDEL1, VAMP4, RAB3A, AGER, SYN1, SLC22A2, GPM6A, LAMA2, RAB27A, STX19, OMP, ERC1, GRM5, ADRB1, NLGN2, ZDHHC17, LRRC7, ABHD6, CAMK2A, SRGN, ADRA2C, RIT2, SLC8A2, PLK2, SYNPR, KAT2A, SYT3, CHRNA3, SLITRK2, USP14, PRSS12, HTR1E, PALM, GABRG3, ATXN3, DDN, COL13A1, KCNMB1, OLFM2, COLQ, LPAR3, NMU, CUX2, UTRN, HCRTR2, ABHD17A, SYNE1, ZDHHC15, GRIA4, TNF, SLC7A11, PIP5K1C, ADGRL1, KCNK3, CTBP2, OR5T3, LRRC4, KCNK1, NRP1, CPLX4, VDAC1, KCNB1, SPARCL1, P2RX4, ABHD17C, NPBWR1, STX16, CHRNB4, SLC12A4, GABARAP, APBA3, MCTP2, RGS9, NPFF, GLRA2, KCNIP2, STAC3, SYNJ2BP, WNT3A, PNKD, SYNGAP1, CDC20, SPG11, PTPRF, ADAM23, CPEB3, KISS1, CHRNE, KIRREL3, PINK1, PLG, MT3, BLOC1S1, AP3M2, GRIK4, LAMB2, SSH1, SEMA4F, NEUROD2, AKAP5, PDE4B, LRFN3, NISCH, ABL1, CNKSR2, P2RX2, STX10, CDC42, GABRA1, NPTN, CTNNA2, SNCAIP, LGI3, GABRB3, AMPH, LILRB2, CDH9, RELN, SLC6A11, PHF24, CPLX3, CANX, CHRFAM7A, GHRL, ITGB1, PRKCZ, KCTD16, RAB12, ANAPC2, SYNJ2BP-COX16, YTHDF1, GAD1, FABP5, PTN, GRID2, RAB5A, AGRN, DNAJA3, ITSN1, CDH2, RAPGEF2, BLTP1, LYPD1, GLUL, GABRQ, DOC2A, EFNB2, GIT1, MAPK8IP2, ROCK1, HTR3D, RAB13, NPY5R, CNTN2, TMOD2, AP3M1, EFNA5, DNAJC5, PPP3CB, SCT, DLGAP1, HIP1R, GHSR, GRIK1, PLAA, CTNNB1, GLS, TYROBP, PLA2G6, NPY, VTI1B, PSEN1, SLC4A10, FGF12, CHRNB3, FXYD6, NCDN, NDUFS7, AP3D1, SLC12A5, HAP1, MINK1, PCDHB3, KIF1B, TPRG1L, PMCH, GABRA3, SLC18A1, LIN7A, BCR, NRP2, TSPOAP1, ACTN2, CLTA, SNAP91, TMEM240, MPZ, PRKCB, FMR1, RAB5B, RGS4, HTR3C, WNT7A, STXBP5, OR10H2, AP3S1, KCNC2, GPHN, CACNA1G, GNA11, STX4, NRXN1, NAAA, CDH10, IGSF21, GRM1, CA2, PNOC, ARRB2, RIMS4, GUCY1A1, KCNJ9, CALM3, SYNGR3, DTNBP1, ALS2, APBB1, SLC6A2, CLSTN2, COMT, GABRA2, HIP1, KCND2, CPLX1, HCRT, DNM1L, FCHSD1, VAMP7, ADCY8, HRH4, S100B, KCNJ10, SHANK2, OR10H5, NCS1, GNB1, SLITRK3, RAB40B, KCNH1, SEPTIN1, KCNMB4, SLC1A2, GNAI2, CDH11, CYP46A1, SHC3, STX11, FBXO45, PCDHB6, NRXN2, KCNC1, CACNG5, GAK, CARTPT, RPH3A, EPHA7, LRRTM3, GUCY1B1, PRKAR1B, ATAD1, MEF2C, OR10J5, HCLS1, STX1A, SNCA, ITGB3, TMEM25, SLC17A6, VGF, UCN, SLITRK5, ATP2B2, CACNB3, SCN2A, MX1, CACNG8, TRAPPC4, NECTIN1, NECTIN3, NLGN4X, TMEM230, MECP2, DGKZ, SLC2A4, SCRIB, CHRM1, STX1B, GIPC1, CACNG7, PCDH8, CACNG3, KCNA1, ARHGAP44, PRKN, BTBD9, ADGRB1, PFN1, SCTR, TMEM163, CREB1, GLRA3, KCNMA1, VTI1A, ANXA1, CBLN2, NLGN4Y, DMPK, GABRB1, PDE2A, BLOC1S6, CEL, TPGS1, MAP2, EIF2AK4, LRRTM1, IQSEC2, GRIN1, BEGAIN, NTNG1, KCNJ3, HSPA8, GNAQ, SYT5, RAP1B, BRSK1, DVL1, SHISA6, TUBB2B, ARID1B, NF1, LRFN5, UTS2, DLGAP2, FBXL20, CACNA1C, PSEN2, APBA1, VAT1, P2RX1, RGS10, PPP1R9A, INSYN2A, OR10H3, WASF3, RGS7BP, VPS18, STAU1, GDNF, SLC9B2, HRH2, ADGRB3, SYT8, PICK1, KCNJ4, NEURL1, LRP4, NPAS4, RASGRF1, SRPX2, RHOT1, GABRG2, GRIA3, KPNA1, RAB8B, RAB3C, MTMR2, OR56A4, LRRC4B, PTEN, SLC32A1, PACSIN2, PRKAR2B, LIN7C, ADNP, GAD2, CHRM4, OPRK1, SYPL2, CLSTN1, PCDHB16, DBNL, ACTB, DGKE, OPRD1, MBP, NPTX1, BRSK2, BACE1, OR10H4, YWHAZ, SLC8A1, MDGA1, BDNF, P2RY1, PXK, PCDHB13, ROGDI, ERC2, MYO5A, SYT2, STX12, SHC4, SNPH, GPC6, ARC, ADORA1, CHMP2B, LGI1, SCAMP1, SHISA7, NSMF, MTOR, RAB40AL, BSN, SEPTIN5, BLOC1S3, COPS5, CDK16, WDR7, CEP89, DRD5, RNF112, DDC, CADPS, ABHD17B, BAIAP2, SYNDIG1, LRFN1, SLC8A3, ATP6V0D1, NPTX2, BIN1, NRG1, SDCBP, DMXL2, SLC30A1, CHAT, GPC4, DGKQ, ATP6V1G2, CHRM2, FGF14, IL1B, HTR1B, FAIM2, NPS, ACTBL2, CACNG4, HTR1A, MYCBPAP, CHRM5, SLC2A8, CD38, FLOT2, SLC16A3, GRIK2, EGFLAM, DNAJC6, KIT, RAB3D, CHRNA9, PCLO, ATP6AP2, PICALM, LAMA5, OR13F1, MAP1A, SHANK3, DCC, PCDHB2, SCN2B, ADAM10, DTNA, TENM2, RARA, SYNJ1, SV2A, NOVA1, TMEM108, ATP1A2, SCN10A, HRH1, VPS45, CACNA1E, SNAP29, CX3CL1, CRHBP, PRNP, PACSIN1, FOSL1, PLCL2, PLPPR4, GRIN3B, FCHSD2, EIF4EBP2, KCNA3, BTBD8, RAB15, NTSR1, DENND1A, LYNX1, AKAP9, HTR2B, DNM1, PFN2, ANKS1B, KCNK9, LRP8, CADM3, RASD2, DAGLB, SNAP23, RIMS2, CHRNA2, ABAT, PRKCE, SIGMAR1, FYN, CHRNG, PTPRS, TMED9, CACNB4, SIX4, GRIN2B, LRFN2, RIMS3, GABRP, AP3B2, NQO1, LAMP1, NCSTN, SLC12A7, RELA, CACNA2D2, IQSEC3, OXT, YWHAG, GABRR1, PHAF1, DLG1, STAT3, RIMS1, CDK5, HCRTR1, DKK1, PPFIA2, IL1RAP, NAPB, CHRNA6, DAGLA, HTR3A, TSHZ3, RAB4A, CDH1, DBH, CA7, PLCB4, PPT1, CAMKV, AKAP12, GPER1, PPFIA3, GRIN2D, YWHAH, SLC17A8, PPP1R9B, SNAPIN, INSYN1, SORCS2, ADORA2B, CNIH3, SYT6, CRH, IGSF9B, AP3B1, SNCG, SLC6A3, HTR1D, SNAP47, PCDHB5, BORCS5, OXTR, APBA2, UNC13C, MFF, CACNA1D, RNF19A, ETV5, VAMP3, PRRT1, PCDHB11, MAPT, SNAP25, OR56A1, ADORA2A, GRID1, SHISA8, SLC12A6, SLC4A8, TH, ITPKA, HTR3B, CACNB1, PLP1, SGTA, S1PR2, ATP8A1, DRD3, SLC1A6, PMP22, SYT4, STRN, GJD2, KPNA2, TACR2, USP8, HRAS, PLEKHG5, EGFR, CNTN6, DLG4, CALB2, GRID2IP, KIF1A, NTNG2, ATP6V1B1, STX6, CHRNA5, BLOC1S4, MAGEE1, MAPK14, MAP1B, SLC6A9, CCR2, GABRA6, DGKB, KIF5B, ICA1, PSMC5, TRPV1, DLGAP3, CX3CR1, USP46, GIP, GLRB, RAB27B, CASK, PLCG1, SH3GL1, LRRC4C, MME, MUSK, CNP, ANK1, MX2, CHRNA4, CDK5R1, SYT7, LRFN4, SYBU, COPS4, WASF1, CLTB, GNA15, PI4K2A, PLD2, PARK7, CORT, SCGN, FAM107A, PDE7B, ACTL8, ITGA8, PPFIA4, SQSTM1, SORCS3, CACNB2, SYNPO, GRK2, SYN3, GABRR3, SEZ6, SYT1, DGKI, CHRNB1, CACNG2, PPP3CA, PDLIM4, DRD2, ANXA9, EEA1, HTR6, ATP2A2, GRIP2, GABRE, SLC40A1, RAB3GAP1, GABRB2, CHRND, EXOC3, HTR2C, PTK2B, HTR4, P2RX3, CNTNAP4, GRM6, CHRNA1, P2RX6, RIC3, GSK3B, ADRA1A, LRRC1, PTCHD1, KCNQ2, OTOF, NETO1, CLN3, CALB1, GABBR2, ATP2B1, CACNA1A, GRIP1, CNTN4, HTR1F, NAPA, CSPG5, PRKACA, REST, BLOC1S5, LRRK2, PER2, ADIPOQ, NR2E1, PDZD11, SYT12, CCL2, PREPL, SLC24A1, ADCY1, CLCN5, ZNRF1, OR56A5, PLCL1, ATP1A3, OR11H4, PDYN, CYFIP1, ARF1, MYLK2, LRRTM4, CTTNBP2, STAR, LY6H, STXBP5L, ARRB1, CRYAB, CDH8, CBARP, NRCAM, KCND3, OPRM1, GABBR1, PCDHB4, RGS14, EDN1, SCAMP5, TNR, SNCB, GRIK5, SYP, EPHB1, PCDHB10, MTNR1B, SRF, PTPRA, CBLN1, SLURP2, IL31RA, GRM3, CLCN4, RNF216, PTGS2, RAP1A, AP3S2, VAT1L, CADPS2, NLGN3, CPLX2, GRM2, ADARB1, JPH3, CACNA1B, CHRM3, RAB11A, LRP6, F2R, GABRG1, PLCB1, SHISA9, RAPSN, SYT10, ANK3, EGR3, ZMYND8, VAMP2, VDAC3, CHRNA7, LRRTM2, NLGN1, SYNGR1, CELF4, SYAP1, GRIA1, OR5T1, CRHR2, DRD1, RAB3B, OR6T1, IGSF11, TMUB1, ERBB4, KIF5A, TAC1, LHFPL4, TAMALIN, SLC5A7, APOE, CHRNA10, PTPRO, FLOT1, KCNN1, ADCYAP1, PCDHB9, SST, KCNC3, PRRT2, DNM3, ZACN, ACTG1, SEPTIN4, SLC1A4, SIX1, BCHE, NRGN, KCTD13, CNTN5, APH1A, RAB40C, SHANK1, GRIA2, GRM4, ITGA3, CHRNB2, PTPRN2, OPHN1, CNR1, MPP2, EGR2, GALR3, SLC30A3, NGF, HTR2A, ROR2, STXBP1, JPH4, WFS1, SV2C, TRIM46, LY6G6D, STON2, APP, DOC2B, RIMBP2, SLC1A1, KMO, KCTD8, SLC17A5, SV2B, ARF6, HRH3, FCHO2, AKT1, RAB26, ZNRF2, SLC6A5, PPP3CC, ADRB2, SYT9, CRKL, MAPK1, BAIAP3, SVOP, CNTN1, SLITRK1, CNR2, SLC29A1, STX2, RAB8A, BCL2L1, KIF5C, IL1RAPL1, LIN7B, SEMA4C, SLC1A3, FLRT3, CAMK2B, GABRA5, SIPA1L1, SRGAP2, MCTP1, SEPTIN6, RIN1, GRIN2A, ACHE, GPR176, HTR7, STX3, DBN1, UNC13B, NIPSNAP1, GABRA4, DNM2, DRD4, JAK2, RETN, SLC18A3, SYNGR2, CLSTN3, ANK2, PCDHB14, RAC3, UNC13A, EGLN1, DMD, GRM8, MYH10, GNAI1, STX7, CLCN3, NPY2R, ATP2B4, PRR7, RHOA, UNC119, NSG1, GRIPAP1, GRIK3, EPHB2, GLRA1, SEC22B, NRG3, GRIN2C, PLAT, KCNC4, TOR1A, RABAC1, NTRK3, EPHA4, EFNB3, ASIC1, PRKCG, NOS1, RAB10, PAIP2, PAFAH1B1, KRAS, RAB11B, KCNA2, ACP4, HOMER1, SYN2, RAB35, GRIN3A, SLC6A4, SYT11, DAG1, OR10H1, TRIM9, SLC6A1, NPTXR, SSPN, ZC4H2, CPNE6, SLC24A2, GSG1L, NFATC4, GJC1, KCTD12, EIF4E, CDHR3, SLC6A17, GRM7, INS, PPFIA1, CNTNAP1, GSK3A, GABRD, SYPL1, VDAC2, HTR3E, EIF4A3, OR5T2, C1QL1, NTRK1, TIAM1, PTPRD, DISC1, SRC, AKAP7, LGMN, ADAM22, SYNGR4, CRTC1, SEPTIN8, BLOC1S2, P2RY4, ABR, P2RX7, RGS8, HTR5A, SLC18A2, AGT, EXOC4, PLD1, GABRR2, NTRK2, KCNQ3, DLG2

Column: mmc11.xlsx-Sheet3-Unnamed_4
Caption: L-S group, 6 for S-L group and 16 for L-L group (Figures 6A, S8B, **Tables S10**)  Table S10. Key regulators for immune activation in mouse brain, related to Figures 6 and S8(S10-1) All motifs with enrichment pvalues by HOMER.(S10-2) The binding motifs in the promoter regions of the DEGs.(S10-3). Gene expression data of the corresponding TFs of the enriched motifs.(S10-4) Metacore pathway maps enriched with targets in TF group I.(S10-5) Metacore pathway maps enriched with targets in TF group II.(S10-6) Metacore pathway maps enriched with targets in TF group III.(S10-7) Metacore pathway maps enriched with targets in TF group IV.(S10-8) Metacore pathway maps enriched with targets in TF group V.(S10-9) Metacore pathway maps enriched with targets in TF group VI.(S10-10) Literature information of top enriched pathways for target DEGs of 6 TF group.(S10-11) Literature information of the predicted TFs in the SCZ Network
Genes (27): PAX3, MAFA, SPI1, IRF8, SIX1, BCL11A, IRF2, SMAD4, IRF1, SOX17, TWIST1, KLF9, ARNT, ZBTB12, PRDM1, RFC1, HIF1A, FOXO1, ZBTB18, NR2E1, NR2F2, SOX7, IRF3, SIX2, FOXO3, AHR, NF1

Column: mmc11.xlsx-Sheet11-Unnamed_0
Genes (5): SMAD4, FOXO1, RFC1, HIF1A, IRF3
